Paper: PMC5517520 (part 57 of 64)
Source: Rummagene, which extracts columns of genes from supplementary tables. Genes are given as human symbols even where the study used another organism, and not in the table's order.

Column: 41598_2017_5960_MOESM3_ESM.xlsx-Supplementary_Table_3-Unnamed_200
Caption: kinase substrates from PhosphoSitePlus6, we generated high, medium and low stringency consensus motifs for **3**  Supplementary Table 3
Genes (535): PDE4D, DOCK5, ALDOC, FOXO3, SEC24B, ITPKB, APC, DEFB132, MAPK8IP2, NCKAP5, ERVV-1, ATG7, ALMS1, IDUA, GFRA2, MSH2, CFAP69, IRF3, ZP1, NADK, TENT2, BLTP3B, THAP5, CACNA1A, GIMAP6, MAP3K10, ACSL6, HOXB1, ABCA8, PPP1R42, MALRD1, CLN8, CACNA1G, MARF1, MICALL2, GIMAP1, DAO, UNC45B, THYN1, KCNJ8, INF2, EPAS1, COL14A1, KIF14, PLXND1, MCCC1, RSBN1, KIAA1958, EXOC3, ADRA1B, BCL9, ROS1, CEP43, CACNA1E, H1-10, PRKAA2, MAP1B, SLC6A6, CAPN15, HNRNPM, ATN1, TNRC6A, PCDH10, KLRD1, LMX1A, SUN2, GIMAP4, GPRASP1, PRDM1, NEDD1, ARHGAP40, RAD21, ARID4A, COL13A1, RDH14, UBR5, FAM20C, PPRC1, BHLHA9, SETD3, MRPL52, NLRP1, TFR2, SSUH2, CITED4, RPS6KC1, NCOA3, SCRN1, WDR81, APC2, PAPOLA, MOCS3, MIB2, STEAP4, MAP1A, FASN, LRP4, FOXO4, FRYL, NBEAL1, TRPV4, LMOD1, USP14, CELA1, SYNE1, POLR2M, NOP2, MPEG1, C2orf42, GLB1, PRDM4, SPTB, GPC2, POLE, ERC2, MAFB, RP1L1, MEI1, KIF2C, MYH7, TRPV2, CRIPTO3, PARL, DDX28, RASA4, SF3B1, DSP, FOXP3, LHCGR, OSBPL3, CC2D1B, SLC52A2, LRRC7, ERVFRD-1, DNAH12, LYL1, RAB27A, SLC7A1, RXFP1, MAPK8IP3, FOXN1, MYO9B, MYO7A, KDM5A, LRRC1, MPL, RNF139, POM121C, POLR3D, GRAMD1A, NEFH, OBI1, RBPJL, BCAS1, MRPL35, PMS2, CDHR5, GCOM1, LRTOMT, GRAMD2A, CUX1, MROH1, CDCA7L, UNC80, FOXM1, OAZ3, DCAF6, MAP3K9, ZG16, TOMM70, ZBTB1, GAB1, KCNC3, CABIN1, BBC3, DHRS7B, GALNT18, KLF2, KCNH1, PRKG1, OR14J1, COL4A4, KDELR3, ZFYVE16, HPS6, ABL2, ORC4, MCC, TCF7, MMUT, OSBPL7, CRIPTO, ITIH6, OR52L1, SLC22A17, SPEN, SHROOM4, SCAF4, GPRIN2, EYA4, ZBTB9, CDK12, ZNF446, POU3F1, ADGRF3, RNF157, GIMAP1-GIMAP5, FOXR1, DOCK2, MYRFL, ARID5B, ELF4, ZNF469, FOXH1, PAPOLB, CYFIP2, DRC11L, TYW1, SLU7, MTPN, MLX, CCDC27, SYNJ2, ANKEF1, NOTCH3, USP2, SHISA8, TAF6L, MADD, GIMAP5, PTTG1, GRIK5, SPEG, SLC45A1, ARHGAP8, SPATA31D1, WARS2, AATF, FREM3, GPR156, FMN1, FNDC3B, NKX1-1, MAN2C1, BCAS3, AGAP2, USP15, CR1, OR10X1, CLDN25, THBD, PLEKHJ1, TONSL, FBXO42, TRIM7, ABCC4, ARFIP2, MAL2, RASAL2, HSPB7, FAM217B, MYO18B, ATP6V0D2, CAT, LSM1, FBLN2, MLH1, PUM3, FCHSD1, CFAP47, ACCS, DAND5, OR56A5, NFATC2, STK3, USP1, SLC9A5, DENND1C, ZNF350, GPR161, NDUFC1, SELENON, MAT2A, PDS5B, URB1, ADAR, RIPOR2, MICAL2, KBTBD8, ISLR, KIF6, SYN3, FMNL3, OR51S1, HLA-DRB4, CHD7, KIAA0825, HERC2, SPTBN4, CES5A, BRF1, NYX, BEGAIN, KCNAB3, NMT2, SPHKAP, FAM135A, USP31, ACADS, PPFIA1, CDA, BBX, NWD1, EPS15L1, QRICH2, RASL11A, CEP68, MKI67, RRAS, AFM, SYNE2, ARHGEF7, AAK1, CKAP5, CDC42BPG, KIF21A, LENG8, TRAF3, SNRNP200, CCM2L, ACBD6, BCORL1, RBM44, GSDMD, DMRTA2, PKHD1L1, TPRX1, ADRA1A, KREMEN2, MYRIP, GARIN5A, TBX19, NCOA6, EIF3I, NKD2, DCHS1, MASP2, LY75, ADAM29, CACNA1H, MIB1, SMG8, MICAL3, GPR137B, SOCS7, RBP3, PCDHA4, YJU2B, TRIM50, DIAPH1, PXDNL, ADGRG5, NARS2, STK4, OSBP, CFAP46, DLEC1, SALL1, NIBAN3, LRP1B, FOXN4, RIMS2, TTLL7, NUP88, SALL4, NFKB1, GDF10, SH3PXD2A, RINT1, FOXJ3, OR51I2, LRRC30, SLC12A9, LCTL, UNC13A, SUN1, INTS2, CPNE3, SLC4A3, GPATCH8, CHD6, NES, USP11, SPATA22, P4HA2, NFATC1, HSPG2, OSM, CNTRL, PPP1R3F, PHACTR3, EPN2, FOXO1, KIF21B, ASAP3, SRRM3, SYCP3, ERC1, RASIP1, SHROOM2, VPS18, ARHGEF5, ASGR1, AKAP12, MRTFA, TTLL11, RETSAT, HIRIP3, LCT, PHF3, CCDC166, MPPED1, MAP6D1, TMEM116, SHANK1, CACNA1I, UBAP2L, PSD2, CPD, PTPRB, KAT6A, KMT2D, KCNQ2, GAREM1, TWNK, NAV3, SBF2, IARS1, VSTM4, HMCN1, LCOR, TUBGCP3, TOP3A, CHRNA5, ADAMTS16, DNAAF5, POLG, DNAH8, ZNF516, TOM1, LARS1, MYO6, ZNRF3, ITGA9, IPO9, ZNF646, TTN, RASA4B, FOXO6, MAN1A1, CYTIP, NDUFS3, HIVEP1, PCNX2, CACHD1, VRTN, INTS1, ZMYM5, AFDN, TPM4, UBQLN3, LENG9, ARB2A, MYLK2, LUM, TSC2, LRRC38, BMPR2, MMS22L, PPP1R9A, TP63, LRP10, SMO, NOL4, TEX29, RTL9, PPFIA3, TMCO5A, RALGAPA2, GRAMD1C, ZNF541, CASC3, EFS, ASXL3, HELQ, HDAC2, RCOR2, DGUOK, FGF2, INPP5E, DNM3, PHKA2, BSN, CEP250, RUNX2, CNOT1, CDH18, LRTM2, RRM2, ZNF358, KMT2A, BMP2K, MTSS2, LIFR, DNHD1, SERPINI1, RPP38, TNRC6B, CATSPER4, TYW1B, JMJD6, TECRL, PABPN1, DRD4, TACC2, MTFP1, TAS2R1, TNNI3, INTS5, SHROOM3, MYCBP2, ARHGAP18, DOCK1, IL12RB1, KCNN1

Column: 41598_2017_5960_MOESM3_ESM.xlsx-Supplementary_Table_3-Unnamed_201
Caption: kinase substrates from PhosphoSitePlus6, we generated high, medium and low stringency consensus motifs for **3**  Supplementary Table 3
Genes (410): GOLGA8B, MTX1, PPFIA1, NYX, CAPZB, RASL12, SCAF4, SULF2, MOCS1, GALNT5, PDE3B, KCNJ11, HR, MIB2, RANBP6, OTUD7B, CCR6, PPFIA2, HELB, SBF2, PPFIA4, MYOM1, IPO5, USP9X, FGD5, REEP4, HHIPL2, ABCA2, TRIP13, NCAN, RIPOR2, FANCM, ZNF648, CHAF1A, NEB, H2AB2, ST6GALNAC4, PPP1R15B, PTK7, LRCH3, NOL8, MOB1A, PLCB3, SLC9A5, MGA, CMYA5, TEX14, SLC27A5, EBF1, PPP1R12B, SAMD9, DLG2, CSF1, ZFYVE26, PDE4DIP, TRAK1, SLC22A31, SLC30A9, ASXL2, NUP153, LAD1, SSH1, CDK14, URB2, ARHGAP23, EIF2AK4, CST7, MUC19, MIGA2, BRCA2, IFIT5, CFAP97, SSU72, MAP3K11, MED17, TMPRSS11D, GOLGA8A, DSPP, WWC2, SYT6, UBTF, SCRIB, ADAM12, SMAP1, STK4, SERPINB1, IMP3, FNIP1, MTPAP, MACROD1, ZNF777, TUBG2, NEK8, OTOA, TRPM8, DGKK, GLI2, PUM3, SRBD1, NEURL4, HASPIN, NLRP6, PLEKHA7, RSPH10B2, PIMREG, MBD6, CLK1, MOB1B, EDAR, PPFIBP2, KDM4B, KDM5A, RIF1, MUC5AC, MAD1L1, IL18R1, PKHD1, XIRP2, SPATA2L, ACSBG2, ERCC6L2, CFAP54, ZNF469, AMER2, CCDC188, SEMA6A, SLC2A1, ITGB4, MTFR1L, SENP1, ZBTB4, TONSL, SAMD7, BIVM, ADGRV1, SH3BP2, BSN, RPL35A, MRPL52, SMG1, ELF3, MAGEB17, KDM5D, PTPRN2, USO1, SHROOM3, CCDC141, YTHDC2, USF3, AFG2A, HSPB9, SFSWAP, STK3, LRRC40, SIK2, FRMD4B, P2RY2, HOMER1, SHBG, FMO1, SRRM2, NAV2, CLASP1, RSPH10B, ABCC3, RUNDC3B, PJA2, ARID5B, F3, MBD3L2, TNIP1, SNCAIP, CLSPN, MYO9A, FAM174A, ANKMY2, HEPACAM, PTGER1, DMXL1, NEK10, POU2F3, SEMA6D, SPTLC1, FGD6, CCNB2, EPB41L1, OMD, KBTBD4, PRAM1, ALDH7A1, KDM5C, KIF1C, ASPN, PHLDB1, TRAM2, KYAT3, TNK1, ELOA, SLC22A16, VPS37B, OVGP1, SERPINB13, FBXW7, TMED3, PLEKHG2, MACROD2, C18orf63, TRABD2B, CMTM4, MXRA5, MPO, CUL5, SLC3A1, NUP214, GUCY1A2, SPIN4, SYNE4, LSM11, ANKRD18B, USP9Y, SATB2, CCDC33, KRABD3, IL27RA, CATSPER2, SORBS2, FANCI, BRCA1, CENPF, GC, CEP350, DNAH1, CD109, TPRN, PRP4K, C5AR1, SHH, KIAA1671, PUM1, CLPX, RNF31, HEMK2, NFRKB, DOCK10, ELMO2, OGN, PDE7B, WWTR1, DSC2, TOPAZ1, CYLD, C1orf146, PKDREJ, ACKR5, TANC1, PTPN5, VGLL4, CRKL, ZC3H12C, STAT1, DSP, NCOA1, FSIP2, PAK3, H2AB1, PPFIA3, EIF2B2, EML6, SLC17A2, LPXN, TAF6, TRIO, PLPPR3, IL18RAP, TTLL13, LAG3, CHD8, NKX6-3, PIBF1, TTC39B, HSPA5, MTSS1, TPCN2, FSCN1, DCLRE1B, SHOX, FGFR1, HES2, TRMT1, SALL4, PCIF1, CROCC2, KNL1, JMJD1C, MEGF9, E2F8, ANKRD18A, IL1RAPL1, PPARGC1A, LRFN3, SOX15, TNS1, MPHOSPH9, RAPGEF6, CENPP, CST3, MBD5, BIVM-ERCC5, POMGNT2, SHKBP1, MED13, YAP1, MEIOSIN, P4HB, SLC30A5, COL4A2, PARD3B, TTN, SPICE1, AKT2, DNAH12, LAMA3, GPAT2, EEF1G, CNTROB, PTK2, SMG8, ACSL6, KIF6, SNX1, GATA3, WDR87, ZGRF1, PLEKHM1, GMEB2, SCARF2, TUBG1, CRNKL1, PROM1, ADGRA2, ANKRD17, PRRT1, ARPC2, CDC42BPA, NUDT6, MUC16, OSER1, DKK2, PIEZO2, DSC3, NPRL3, PRDM15, HMGXB4, TC2N, PARL, MAMLD1, PGM2, STAT6, F5, BNIP5, EXOSC7, H1-8, LRFN5, EDC4, OSBP2, RELN, PTPRR, GLRX3, LRIG3, BICRA, PKD1L1, RUBCN, EPS15L1, ECE1, CCSAP, USP24, MINK1, ETAA1, PER1, ABCC2, ABCC6, KRTDAP, DDX60L, TP53BP1, ATP8A2, TRIM10, POC5, APOE, KCNJ8, FNDC1, CSRNP2, THOC3, RIPOR1, WDR97, RAI1, UTP15, GPR153, RBM27, RASSF8, KAT7, ZC3H13, GTF3C1, PACS1, TMC2, VCL, PODNL1, UBN1, GPR151, LEUTX, LAMA4

Column: 41598_2017_5960_MOESM3_ESM.xlsx-Supplementary_Table_3-Unnamed_203
Caption: kinase substrates from PhosphoSitePlus6, we generated high, medium and low stringency consensus motifs for **3**  Supplementary Table 3
Genes (23): MSN, ABCA4, L2HGDH, MAB21L2, PPP1R14B, PHLPP1, PDCD10, AMPD3, EP300, PRR11, PPP1R14C, GRIN3B, TRPV6, TRAF6, EZR, CDCA7L, MAB21L1, RDX, MARCKS, TMEM131L, SNTA1, SLK, CNST

Column: 41598_2017_5960_MOESM3_ESM.xlsx-Supplementary_Table_3-Unnamed_204
Caption: kinase substrates from PhosphoSitePlus6, we generated high, medium and low stringency consensus motifs for **3**  Supplementary Table 3
Genes (354): GLI4, KMT2C, ZC3H18, MUC5B, ZEB1, PROB1, HACD1, DENND4B, WWC1, E2F1, TCERG1, IQSEC3, ESPN, ITGA5, PRR14, CNGB1, TPRN, BRSK1, ERVW-1, NOTCH1, CUL9, MICALL1, IRS1, SREBF1, BCL2L12, MED13L, TRIM33, DGKK, RARA, FBXO42, GP1BA, DNASE1L2, NPNT, CELF1, OR51A4, BARD1, MCHR1, CORO7, GABRE, KIAA0825, TMEFF1, HCN4, ECI2, CEBPD, ARHGAP20, ZBTB2, GGN, EIF4EBP2, WNK1, ZC3H13, GAS2, SUCO, FBXL16, DENND2B, DYNC1LI1, LGI4, CRIP3, FAM149B1, ADGRG4, ENTREP3, RNF225, CBLN4, RAPH1, SLC25A43, POU2F3, PROSER3, NACA, FCHSD1, TRPC1, HOXA11, SLC52A3, HOXD9, NBR1, COL27A1, THAP4, KIAA2013, LILRB5, DUSP8, KDR, MUC6, ARID4B, AGAP2, ARHGAP44, PPP2R3A, CD68, PRPF40B, KISS1, RIPOR1, NBEAL2, SP7, THBD, BTBD1, XIRP2, SRRM4, LRIT3, MGAM2, DDIT4, TAF6, TRPC3, PKN3, CBFA2T3, SLC2A4RG, FCHO2, HSPB1, KLHL1, NSD1, KMT2A, USP21, COL4A1, PDE4DIP, CAMTA2, NCOR2, CHRNA2, MYPN, GIPR, RNPS1, ETV1, SEMA3G, TMEM266, TMEM245, TTC9B, BRPF3, HPS4, C2CD2L, SLC10A4, BSN, MNT, XKR7, NCCRP1, CFAP97, PIAS3, WWC2, GTF2IRD1, ZNF703, CLEC11A, ZC3H4, LATS1, ZRANB2, SNX19, SLA2, DRD4, SETD1B, EIF4EBP1, INHA, BFSP2, TASOR2, C20orf204, SCRIB, OSBPL9, SPECC1L, FMNL1, PAX8, TTBK1, IPCEF1, PDXDC1, NES, ACBD3, SYNPO2L, TMEM94, MSI1, HOXD3, PPP2R5B, PRAG1, GRID2IP, SSTR1, ADAR, TOMM40, DLGAP1, DENND2A, EVA1B, CCDC88C, NR1D1, SCML4, OXR1, SMPD4, SRRM2, CHAMP1, ARHGAP10, SGCZ, GLIS1, HSPG2, SLC15A3, SMG5, CENPA, SHANK3, MATCAP1, TTBK2, DCTPP1, ZCCHC2, P3H3, NAV2, TSPOAP1, PPARD, GPR143, FOXC1, KRABD3, GARRE1, MICAL3, CUX1, PLEKHA7, TMEM74B, NXF1, CILP2, TCF12, CDCP2, CTF1, KHDC4, RPUSD1, MAP3K10, POM121, SHANK1, TRAPPC12, AUP1, ZIC5, TNS1, BICD2, TNS2, TAPBP, PLD1, FZR1, KRABD2, CEBPB, TMEM200B, WIPF3, TRIOBP, IRAK1, COP1, PODXL, DIPK2B, ATF5, DUSP7, KMT2D, TCF3, EN1, SCN2B, GPHN, TNKS, LTBP2, MAST3, RERE, PRDM2, ARHGAP4, MYO1F, RNF167, NPHP4, FOXF2, PHF21B, PRRT4, CCDC141, STBD1, PLEKHG5, CCDC116, MLXIPL, C1orf35, BICC1, SRCAP, SORBS1, PDE12, SKIDA1, NHSL1, OR51A2, DOC2B, RABGAP1L, ZC3H3, CEBPA, GRB10, SCAF1, STRC, JCAD, LPA, PXK, TESK1, CCDC39, OXER1, TICAM1, ZNF827, TNFRSF1A, ASXL1, PHC3, NR6A1, BCL11A, EVI5, RLIM, SPIB, ADAMTS7, NAV1, ZFHX4, SOBP, MLLT6, UBAP2, EIF4G1, DCLK1, PALLD, KMT2B, RAB11FIP1, ZFP36, BAZ2B, JMY, PPP1R37, MPRIP, INO80E, PPP1R12A, GBF1, SP8, EIF4ENIF1, GYS2, CUX2, KIF26B, COL18A1, DIDO1, FCHO1, ATXN7, KRTAP4-16, USP31, PUSL1, TCTN1, CHRNA3, POLA2, PLA2G3, TRIO, PLEKHA4, MAP1B, PPIP5K2, CACNA1B, SYN2, CTTNBP2NL, RASSF7, LPIN3, MUC17, EPS8, NCKAP5L, MAP1A, MAP4K2, ARHGAP33, FHIP1B, TEX44, RUSC1, ZMYND15, PBX4, MUC16, ACR, LMNB2, MEIS1, TCF4, RARG, RBSN, WWC3, INTS12, NKX6-1, LURAP1L, ANTXR1, MTM1, FARP2, USP1

Column: 41598_2017_5960_MOESM3_ESM.xlsx-Supplementary_Table_3-Unnamed_208
Caption: kinase substrates from PhosphoSitePlus6, we generated high, medium and low stringency consensus motifs for **3**  Supplementary Table 3
Genes (335): RALGAPA1, RGL2, FBXL4, SPEN, KIF26B, ANOS1, ZNRF3, NEFL, NHSL1, DNM1L, SLC5A9, CUL4B, SEC23B, BCLAF1, CD101, RB1, FNDC4, POLR2B, AUTS2, OTOGL, KANSL1, PCDH8, NDRG3, RIN3, HSPG2, ARL6IP4, AKAP13, PLXNA2, RNF213, EPB42, BRINP2, NCKAP5, CCDC80, INSIG1, PRR14, STBD1, BICDL1, SLC33A1, TATDN2, ITSN2, PNLIPRP3, TBC1D1, PI15, NYNRIN, SPDYA, DHFR2, CDCP1, UNC5A, TSC22D3, CRAMP1, MSL2, COL17A1, MTOR, MTCL3, PDHX, DNM1, CASKIN2, KIF1C, KLB, CCDC6, SRRM2, TECPR2, IRS1, SLC9A5, TMEM62, KMT2C, EMSY, FRYL, SREK1IP1, GAPVD1, RPUSD1, SMG1, TMEM70, NPHP4, ZNF217, CACNA1I, OR4Q2, GLRX3, SPMIP7, NUAK1, GPBP1, DCDC2C, PELI1, ATP10A, PINK1, LUZP4, DMD, UMODL1, BLTP2, PDE11A, SETX, SRRM3, RPL13, UNC79, ALS2, GASK1B, NOMO3, HERC2, CACNG8, DHFR, ERC1, SYT6, OR6V1, TSNARE1, SH2B2, NDRG4, ACIN1, TTC39B, CSF3, SNIP1, RSRP1, POC1A, PCLO, EXO5, GAREM1, REPS2, MUC5B, AAK1, CGN, SAMD4A, ROBO2, PHKB, GARRE1, MYO15A, ITGA10, RAB3IP, KMT2D, SPRY2, ZNF878, CCNO, NOMO2, MAP3K1, XCL1, HOOK3, ITGA3, SIPA1L2, LTB4R, SIDT2, PCDHAC1, NOMO1, SLC45A4, EEF2KMT, ATAD2B, OR5H14, CCM2, PNN, NAGK, PCNX3, GLYCTK, RSRC1, ZNF862, SPIC, STK38, YAP1, C2CD2L, BAD, PKN2, LRPPRC, TGM1, SPIDR, XCL2, LIMCH1, CACNG4, HDAC9, ADRA2C, SHB, SZT2, FAM117A, DDI1, EXD2, SREK1, AMBRA1, PNLIPRP2, ITGB4, DLGAP1, OR2G6, RCBTB1, NSD3, TMEM67, OBI1, SLC5A4, MPRIP, TTC14, NRP2, CNTNAP2, KIF23, TARS3, PDZD2, ADAM15, MIER1, HERC1, NUP93, RAB3IL1, CUBN, WWTR1, KCNH2, MUC22, CEP170B, AREL1, RUSC2, NDUFS8, EEIG1, STARD9, TSSC4, TOGARAM2, GRM6, ITPKB, DDI2, MAP3K21, KBTBD12, GALNT4, F10, FBXL18, LRRC70, URGCP, ITGA4, ZDHHC19, RNF212B, KAZN, OR12D3, TEX28, EDEM1, GLDC, NOTCH2, CSMD2, CLPX, LRRC43, SLAIN1, APOB, NIPBL, LRP4, MFN1, SAMD4B, ASH1L, DPEP2, HASPIN, GPR61, SPATA31G1, ZMYM1, POM121, LCE3C, FAM180A, BAG6, IRS2, DROSHA, OR4B1, FBXL8, OR2G2, PDPK1, MAST4, CEP290, MEIOSIN, NHLRC3, CLASRP, MCF2L2, GFM2, ROS1, ANKS1A, QSER1, LANCL1, NAV2, PPP1R12A, SLC11A1, FASTKD1, DMXL1, USP27X, CXCR4, RINL, MDM2, ARK2N, SPEG, SACK1D, SBK1, CENPT, PI4KB, MSTN, ZC3H18, LIG1, GPR179, IL16, HECW1, CHD9, ZRANB2, RPS6KB1, TJAP1, TJP2, LIMD1, SEZ6L, WDR90, CLK2, KAT6B, LCE3E, TNFAIP3, HRH4, USP47, SCN11A, GALNT12, CEP295, KDM3A, NAV1, TRIM14, PPRC1, MEPE, ARHGAP40, DBX2, PTPRN2, CASR, CPN1, FAM86B2, ACOT9, POC1B-GALNT4, NCOA2, TTBK2, KITLG, ICAM4, ERCC2, MED1, SMAD4, SRRM4, DSC1, RGS3, RALGAPA2, MFSD8, RELL1, DPEP3, STK38L, C8orf74, GABRP, MUC16, SIGLEC8, ITGAX, PKD1L3, LLGL1, CYTIP, HGF

Column: 41598_2017_5960_MOESM3_ESM.xlsx-Supplementary_Table_3-Unnamed_209
Caption: kinase substrates from PhosphoSitePlus6, we generated high, medium and low stringency consensus motifs for **3**  Supplementary Table 3
Genes (6): NUAK1, YAP1, RAB3IP, STK38L, BRSK1, BRSK2

Column: 41598_2017_5960_MOESM3_ESM.xlsx-Supplementary_Table_3-Unnamed_210
Caption: kinase substrates from PhosphoSitePlus6, we generated high, medium and low stringency consensus motifs for **3**  Supplementary Table 3
Genes (658): KDM5A, EXT1, USP20, COG5, CMYA5, PLEKHG5, XKRX, ZNF33A, NCCRP1, TAS1R2, MTMR3, TLN1, ACP3, RAB8A, GLE1, STK11IP, BORCS6, CLK4, SKA2, PCDH15, ZMYND8, AKAP6, GCC1, LONP1, EHMT2, ATXN7, IFT122, PRP4K, ZFHX2, AGL, UBN2, CPO, RELCH, USP17L5, SYTL2, RBM44, RASL11A, NPR1, USP35, PPP1R16A, LRRC37A2, VDAC1, SLC27A4, POP7, SFMBT2, ZFP64, MROH2A, DCAF5, SAP130, MYH13, ENAM, PRSS35, NUDCD1, LMNB2, SPRED2, TBX6, FAM222A, INVS, ADGRV1, CPT2, RAP2B, DHX30, LAMA5, GRID2, TAB3, SSH1, KRT40, CD300A, KIF7, UNC13B, SEMA4A, RSPH4A, TTC12, SFXN2, GLB1L2, WDR97, GUK1, BCL7B, PPL, SOX4, PLEKHG4B, TRRAP, CIMIP2B, APEX2, MYBL2, NBAS, SKOR1, AFAP1, DCAF4L1, NPHS2, CDC40, MPL, USP32, CD74, VHL, SEMA4G, FCRL3, ERCC1, NLRC4, RAB15, TNNI3K, LGR6, LAPTM5, YY2, USP17L21, KATNIP, UNC79, ITGB4, INTS1, TNPO2, CCDC88A, STAB2, BTBD1, TCP11, RASGRP3, PAX7, VDAC3, KHDRBS1, ATN1, ID2, PRR14L, SRSF2, MUC16, RBMXL3, OBSL1, GDF9, RNF217, HCFC1, KRABD3, RTN4, WNK1, SLC12A9, NR3C2, ZNF214, USP17L22, C2CD2, KDM1A, SF3B4, ACY1, SDC4, PLCB3, DTX3L, RASA1, SLC22A15, NEDD4, USP17L18, ILDR1, ZNF638, OR52I1, PAQR4, KRT38, ESPNL, MOGS, MT-ND2, WWTR1, PLCZ1, ABI2, APLF, USP17L12, SDK2, THAP5, PPP4R3C, OPLAH, SOX5, EML6, CLK1, ATP2C2, OTOG, CFAP99, SORCS2, EDC4, LAMB3, SEMA4C, USP17L24, INPP5D, MAP3K12, FOXN1, TMEM270, OR52M1, ZBTB4, LCA5L, NWD2, SOX30, F8, RNF20, NDST1, CYP7B1, SMAD6, DLG3, TNPO1, SEMA6B, PTPRH, NRG3, ASB2, SMARCA4, KHDC4, CILP2, TOPAZ1, CIZ1, RP1L1, CFAP210, SEC31B, DBN1, PABIR1, KIF5C, TANGO6, ALG10, PLAUR, ACTL9, WDR20, TBX22, ZNF205, XKR7, KANK4, CLK2, TGS1, GPR107, NPAP1, ESX1, CSPG4, DAGLB, HSF2, ABCB10, IRS1, ZSCAN18, OLIG2, PRAG1, ADAM22, EXOC2, ELOA, KNSTRN, ABHD14A-ACY1, CENPL, ZNF875, GLIS1, USP17L20, APOL5, TEX2, METTL16, PXDNL, CCNF, MACF1, SYCE2, BTBD6, FAM186A, PPARGC1B, RMDN2, FOXH1, SCN7A, CCNJL, PAX1, LSS, USP17L19, DDX50, RBM33, AOC1, TATDN3, TFRC, TSBP1, RSRP1, P4HTM, ARPC4, PLCL1, MZF1, CSMD1, ARHGEF26, DOLK, AJM1, RNF220, ACAN, SNW1, SRSF8, SNX15, DLG2, BBC3, SYNE2, SETD1B, SEC24B, MN1, PKD1L2, ANKRD31, GTF2IRD1, FHIP1B, LRRC37A3, DNAI7, FAT4, ARHGAP11A, MYD88, DUSP18, ADPGK, ZSCAN29, ZNF202, DENND4B, CCDC124, ADGRB2, QKI, LSG1, SLC4A4, DLG4, MTCL2, CEP295NL, DTX4, RBM15B, TMEM168, RBM10, RTEL1, FER1L6, SOX18, MLX, ZNF329, SLC4A9, ITGB6, WNT10A, OR10J5, LRIG1, BCL9, CRYBG3, NPHS1, PTPRJ, WDR25, KCTD13, PAX3, SPATA19, MYO18A, NRAP, C8orf74, WFDC1, CEP295, FAM171A1, ASXL2, CALR, CCAR1, PPP2R2C, SLC30A5, DMGDH, CPSF6, PANK2, ALS2, HPS4, PEX11B, ZDHHC8, TLX2, NUDT6, WSCD1, PHRF1, OPN3, RNF43, TRIM50, CCDC177, PCDHGB6, FBXL18, VCAN, CLIP2, AP1G1, USP17L15, NIBAN3, C8orf76, CR2, ZNF219, ANXA7, SHANK1, SLC22A1, USP17L11, NFE2L3, PLEKHG6, PPP4R1, MRPS15, NHSL3, KCTD3, GRIK2, APC, LRRC32, TSSC4, ZNF512B, DCAF4, OSBPL10, EXOC3, TSPOAP1, FMO1, SMPD4, ADAMTS12, RAB10, PCLO, SMTNL1, PRDX2, ZHX1-C8orf76, BPTF, ZNF316, TMEM143, TMEM43, CCDC7, SMAD2, CEACAM20, SETD5, LRRC8E, ARHGAP4, ACAP1, ZNF48, SLC26A5, SWT1, TAP1, NCOR2, SYNGAP1, MED12, SLC4A10, MYO9A, ZDHHC19, FLG, ZNF326, ZNF777, FBXO34, SPATA31H1, ATP6AP1, FRZB, POLR3A, STARD9, UPF3A, MAP7, PIGA, MGA, SNX16, TACC2, REN, BTBD18, PKDREJ, REEP3, SLFNL1, SPATS2, AEBP2, CARMIL2, FBXO7, ARHGEF19, TFAP2B, ARHGEF17, CELSR3, NR6A1, HERC2, ITM2A, TMEM38A, POLR2A, TYW1B, SBK2, PLXNB2, G2E3, KL, WDR46, IFNW1, DOK1, DLG1, C2orf81, RAB8B, HYDIN, DYNC2I1, SAMD14, HIP1, BICD1, WIZ, FHOD1, GFRA1, PIAS1, ACTMAP, ABI1, H1-6, PI4KA, COL6A3, RAB13, EP300, SNX19, SOX1, TTPA, LGR4, DMRTC1, ZSCAN1, OR52I2, MEAF6, SMDT1, TRNT1, SEMA7A, DHPS, MYO15A, ANKRD11, RASSF7, COL18A1, ARHGAP33, MAPK8IP2, NR4A3, LLGL1, PKD1, CUX2, PIK3C2A, MOCS1, HJV, FGF2, IQCN, PPP4R3A, NCOA6, POLDIP2, WNT10B, MCCC1, CDC42BPA, BATF2, TRMT11, VAV2, P3H3, CDHR3, MED4, SAMSN1, PGPEP1L, SMAD3, STRBP, ARHGEF4, PABIR3, HECTD4, U2AF2, GLI2, FUZ, RRAD, KCTD15, RAB11FIP1, SDR42E1, CACNA1F, CSTF2T, RECQL4, BCAS2, ACP4, MYO3A, PKD2L1, WAS, SRRM2, CLCN4, STUB1, ZNF469, NRIP1, RGR, KHDC3L, PATE4, NSUN5, NEURL2, TTN, HMCN2, NDC1, XRCC1, KIFC2, USP17L17, SPTLC1, TNRC18, QRICH1, LARS1, TAF15, NUMA1, DYNC1H1, GPR62, MSH5, KDM7A, STS, CCDC141, BNC1, NAV3, CEP350, GIGYF1, CNOT12, SPATA31E1, SIGLEC1, FHDC1, SH3BP1, FGFBP1, SENP7, USP24, VASH2, MAD1L1, RPP14, POLE, FPGT-TNNI3K, PTPRG, PXDN, SLC5A3, USP17L13, DOCK10, AUTS2, JAK2, CDK16, CCDC183, LRRC37A, LRPAP1, NSD1, MAP3K14, ALDH7A1, PAX9, ST8SIA2, CLEC9A, RP1, KIT, PCNT, F5, DHX29, CX3CR1, CASZ1, MAVS, DNAH10, IFFO2, ARHGAP32, NDC80, VDAC2, NOTO, AKNA, MCUR1, TANC2, HPSE, CSTF2, TSEN2, CCDC15, PHC2, MYO18B, YLPM1, APC2, SLF2, C6orf47, PPP1R13L, CEP72, ARPC4-TTLL3, GBA1, AMPD2, BMPR1A, TLE2, NT5C3A, GRIN3A, CHRNA1, RAD54L, PIWIL2, WDR62, ADPRS, GLB1L3, SPATA6, CCNL2, KCNG4, ZNF462, PLEKHG4, ESYT1, ZSWIM8, ERN2, ADAMTS20, TUBD1, CBARP, BAHCC1, PPP2R2B, ITGB7, PATL1, CROCC2, CC2D1A, EXOC3L2, NEK1, ITPR2, TEKT5, RPUSD3, INPPL1, RTN4IP1, PGLYRP2, ABL2

Column: 41598_2017_5960_MOESM3_ESM.xlsx-Supplementary_Table_3-Unnamed_212
Caption: kinase substrates from PhosphoSitePlus6, we generated high, medium and low stringency consensus motifs for **3**  Supplementary Table 3
Genes (211): CCDC136, AP1AR, KNOP1, ADAMTS3, RNF216, PROCA1, EMX1, ENG, CFAP97, ZFAND3, SPATA31C2, ZNF410, USP42, WDFY3, DPP10, NR5A2, SYTL4, CARD11, ITGAL, DSG1, KLF10, ABL1, VGLL1, CCDC88A, PICALM, UTP20, COMMD10, SLC28A1, FBXO43, FRY, IRAG1, CCDC125, UBTF, MEF2A, CCDC38, KANSL3, CARMIL1, GDF2, LAMTOR3, TBCCD1, MDN1, TRIM62, UTRN, NACA, MRTFA, CCAR2, SIGLEC16, MUC16, ACACB, STAB2, PPP1R12A, ABL2, FCER2, MAP4, SOCS3, DPH2, ZNF552, RIMS2, SPIN4, ZNF804B, EFNB1, NUCLEOLIN, SETD1B, FFAR1, PCDHB11, CMYA5, ANKRD30BL, SETX, PTPN20, PCDHB12, ITSN2, PCDHB3, DNAH17, PALB2, ARHGEF10L, ZNF280B, KCNMA1, PCDH12, SYTL3, NAALADL2, COIL, TRAM1, SWT1, SALL1, TTBK1, MYO16, PCNT, TSPAN12, AMBRA1, NKX1-1, LRRC66, RASA4, FRYL, ALOX12B, ATN1, ANO9, RBM14, ZNF418, TNFRSF11B, XPC, ARPC4-TTLL3, SMARCAL1, GLIS3, ESPL1, RHBDD3, SYCP2L, SGTA, TMTC3, STARD9, SRRM2, PCNX1, XRN2, DHFR2, RAB3GAP1, USP28, ACSL4, FLT1, GRIK5, LIMK1, ZNF778, PCDHB5, TNRC6A, OR9G4, ZNF275, TBX5, UBXN2A, TCAF2, MKRN1, ZNF814, MCM3AP, COL27A1, DOCK7, PAK6, ZRANB2, SNAPC4, IL1RAPL1, DGKI, CSPG4, ZEB2, MRPL46, TRMT10C, WIPF2, DRAM2, MYO9A, MSH6, BICD1, PRR36, LMX1A, SASH3, LRIF1, BCOR, DHFR, SIGLEC11, CD300LD, CEP350, TNS1, SPATA31A3, UBXN7, USP25, SPATA31A1, PEX1, PHF14, SYNPO2, RAI1, RP1L1, PIGS, GTF2IRD1, PRORP, MMACHC, ZNF318, RASA4B, ZNF592, SORBS1, TTC12, LARGE1, SPATA31A6, POU3F4, SP7, MSL1, RPS6KC1, NKX1-2, ADD3, FHDC1, EGR4, LRRC25, HLCS, ZNF253, DDX55, EYS, OR1I1, NECTIN1, GLI3, GATA4, RNF20, SYNPO, GPRASP2, AFF1, SH3BP4, HSF2, TNFAIP2, IGF2R, VWCE, BAHCC1, FOXC1, MN1, SOBP, YEATS2, SNPH, AOX1, TRPM1, TMC4

Column: 41598_2017_5960_MOESM3_ESM.xlsx-Supplementary_Table_3-Unnamed_213
Caption: kinase substrates from PhosphoSitePlus6, we generated high, medium and low stringency consensus motifs for **3**  Supplementary Table 3
Genes (735): ABCA7, CAMSAP2, MCTP2, ATG9B, DNAJB2, FAT3, YY1AP1, CAPZA1, POM121, PSG8, SLC37A3, HCFC1, PACS2, NUTM2B, TLN1, SUPT20HL1, ATF7IP, OR4K3, MCPH1, ATIC, NFE2L1, LTB4R2, GRIK2, NUP214, SYNPR, DPP3, MED17, KDM5D, TCAF1, SGK1, TRO, SGK2, NFE2L3, GPRIN3, PIM1, SIPA1, OTOGL, ATP1A4, RTTN, FPR2, SH2B1, SOX13, DHX40, NAGS, STAT3, LMO7, OR52W1, SLX4IP, POM121C, INTS5, DDR1, PRICKLE1, NUP133, FOLH1, SMYD4, NF1, RAI14, MED13L, UNC80, FAM178B, KRT32, ZBED6, TRAM1L1, AP1B1, MGA, POC1A, PRKN, MMS19, EPAS1, C7orf33, SLC30A5, BTBD18, CDC42BPG, TBC1D5, ADAM11, ULK4, SHARPIN, C1orf116, PCDHA9, CEP68, ABCA12, DYNC1LI1, SGK3, POLQ, MICALL1, CCDC91, GH1, ITPKC, ILDR1, CDC5L, BEST3, PPP2R5D, PTPRN2, KSR2, PTBP3, ASB6, GALK2, ZNF438, EVC, PATJ, CAMKK1, SETD9, MAPK8, PSMD8, NUTM2G, HIVEP3, FOXC1, XKRX, LCT, CYP8B1, NME7, NFIC, IGF2BP1, PHACTR2, CRTC3, ABHD14A-ACY1, PRRT3, SCNN1G, SLC23A2, RNF43, STK39, TCTN1, ANKRD55, DST, DNMT3B, HNRNPH2, SPACA6, ZNF574, TM7SF2, GRIK4, PSG4, VSIR, PCDHGA3, LTBP3, ARSJ, MTM1, TULP2, URB1, NEURL4, PRKAG2, MAP3K15, DPYSL2, FAM124A, ITPR2, NACA, ALPK3, INTS12, NAIP, OR2B2, NPDC1, RAE1, OR4K15, FAM174A, TRMT6, PCDHA11, GUCY1A2, ARMC6, TCIRG1, CCDC198, EDC4, BIRC6, PGM1, TSC22D1, WDR7, DCTN1, NAXD, WDR87, ASCL2, GNMT, WSCD2, STRC, RAG1, ZNF385B, MED23, PCDHA3, CYP1A2, ECE2, RUFY3, OR4K13, KDM4D, FZR1, GH2, SREK1, WDR44, GRAMD4, AMBP, TNS2, SH2D3C, OR2B3, SARM1, NEDD1, SUPT20HL2, VPS37D, TP63, SYBU, HLCS, TRIOBP, COASY, MYO1D, NUTM2F, TNFRSF10A, ARCN1, CYP2D6, DTX4, CDC42BPA, RBM15, MT-ND1, ZWILCH, C4B, SRRM2, GAS2L3, PDE4C, PCDHA1, NHERF1, TPCN1, UBN2, HTT, PRX, ATP10A, MAML2, GRIN1, ASPM, ABHD14A, ERGIC2, STIMATE-MUSTN1, PCLO, TMEM200C, ARHGAP21, TFE3, EPB41L3, TUSC1, ABCD2, CNR2, AK5, FAM47A, OXSR1, LRRC66, ZFHX3, PTBP2, MAP2, FCGR2C, TRA, TBKBP1, SOS1, ATF7, EXD1, SLC2A4, CTIF, SLC25A4, CDC14A, HIVEP1, KLB, ATR, POU6F1, ADAMTS6, SBNO1, AEBP2, PYGM, KDM6B, FCRL1, TCF12, CELSR3, TRDN, ATRNL1, HYDIN, CUBN, ODAD1, PRICKLE4, STIL, TPPP, SERPINB5, BRWD1, UFD1, NUTM2D, CASKIN1, PNPLA7, MED13, VWA7, CNTN4, SCAPER, CTTNBP2NL, PTPRN, HNRNPL, WDR24, CNOT3, SPATA7, DTHD1, SPATA31G1, MAGEL2, TSC22D2, TNFSF14, TANC2, KRT9, BNC1, AQP4, FAM13B, FBXO39, SSH1, BPTF, PTPRQ, BOD1L2, HEATR5A, INHBA, ZKSCAN3, HERPUD2, MYOCD, FRY, ASCC3, MGAM, PLA1A, ZNF865, TRIM65, NUP58, ISM1, ALMS1, LSM11, GRID2, WNK1, OR4K5, NUP62, TNFRSF13C, SRL, SLC13A3, C4A, CES2, KMT2C, PLEC, NCKAP5L, GUSB, TMEM94, RASGRP2, GPATCH2, PPM1M, PER1, DTX2, CEACAM1, RAF1, CUL2, LETM2, OBSCN, GIGYF2, SPECC1L, UHMK1, BHLHE40, PSIP1, PCDHA5, OLA1, TMC6, PIP4K2A, SPIRE1, PTPN13, ABCA1, PRRC2B, SIAH2, SCAF1, ACAD10, RELA, TCERG1L, NDUFS3, PAK1IP1, PCDHA6, SLC12A5, RBSN, NUP42, MYCBP2, CSDE1, SLC25A5, PAPLN, CLIP2, MAGEC1, USP26, NUP210L, IPO9, HELLS, NDST1, EEF2K, PPP1R1A, NDE1, FOXM1, PCDHA4, MAST4, GRIK5, ADAM18, FN1, ITIH3, RCBTB2, PCDHA8, MAP4K2, PRPF40A, INPP5D, AFG3L2, GLT8D1, ARSD, DHX29, OGDHL, CLINT1, ESYT1, EFL1, JAG2, HROB, VWA5B1, GALNT9, AFF4, MSH6, DCAF13, FOSL2, MRE11, FOS, KCNAB3, ZNF469, RSAD2, TMEM145, CUL9, AOX1, CHAMP1, CARNS1, DDR2, ZGRF1, PAK5, CNTN2, HSPA1A, RBM43, OR2L5, BOC, RBL2, CXCR3, KCNAB2, FOXI3, PRUNE1, ZDHHC17, IRF2BPL, SLC2A7, SPDYE5, PLEKHG6, RSF1, BEST2, MZT2B, NDST4, RIC1, ADGRV1, SH3GL1, VMA12, SLC25A6, FBXO24, SELENON, PIP5K1A, GAD1, WDR90, NAV3, POLI, ARHGAP44, TAS2R14, SLC15A3, JUNB, SEMA3G, SIPA1L1, BAK1, KRT13, RBM23, SHC4, CABP1, PKIB, RUNX1, LY75, COL4A1, PCDHA7, COL13A1, POLR1G, LMAN1L, ACOX2, LAMB4, NKAIN1, TICRR, BTNL9, RTL9, ESRP2, BPIFB4, RBBP8, GRIK1, MAML1, TNRC6B, BAIAP2L1, ARHGEF5, KIAA1671, TGIF1, PSG2, SLC2A5, JAZF1, SIPA1L2, RNF216, COL14A1, KREMEN1, LY6G5B, SORCS1, RAET1E, MDN1, LECT2, TMEM204, TCF3, ZBTB32, AK7, TSPAN4, RAPGEF2, POU2F1, ENPEP, RNF212, SH3BP1, RHBDF1, COG7, ITGA6, SLC12A1, TMC1, CHMP2A, SUDS3, CPQ, BTBD17, ZNF516, MUC19, CEP41, DMWD, CUL7, PTPN22, COL24A1, PIK3R6, STIMATE, ZNF292, ITGAX, MZT2A, FBXL3, MUC4, ZNHIT3, REG4, RNF20, SLC22A5, RAB44, RPS6KB2, PZP, MTR, EXPH5, RYR1, ZNF442, SNAP91, PIF1, KCMF1, ELFN1, USF3, CADPS, RBM12, HMGA1, ARHGAP31, TP53RK, ARHGAP18, SATB2, WDR76, ZNF358, RANBP17, EPC2, MUC16, C5orf24, LRRC59, CREB3L1, TRAPPC9, FCGBP, GLI2, NUP98, PNKP, RFX7, PKDREJ, HNRNPH1, CCDC62, CDK7, SQOR, ARG1, ABL1, TMEM67, PCDHA13, FAM53A, PARP14, MICAL3, GPRIN2, TDRD15, BAHCC1, RNF25, NUTM2E, UBE3C, USPL1, LAYN, SCN7A, RPRD2, C5, MTUS2, LTB4R, USP38, PHLPP1, PYGB, POU5F1, PCDHA12, NGB, NFATC4, ADPGK, TPH2, TSC22D4, KCNAB1, TUT4, GON4L, COPS7A, AKAP11, DSG3, FCGR2B, ADNP2, FLI1, MAPK10, RYR3, TTC31, CYP2D7, ADGRG4, SLC12A3, LTBP2, MUC6, MYOZ2, VDAC1, FRAS1, OR2L2, NHERF4, NKPD1, KMT2A, DOT1L, ANGPTL5, AKAP13, PHLDB1, TMEM88, PCDHA2, DYNC2LI1, TMEM69, ZFHX4, NXPH4, MEFV, ESYT2, TJP3, FZD4, ESF1, PHC2, NDST3, MROH7, SMPD4, PRRC2A, BSN, ATP2B1, STK10, UNK, AHNAK2, GRHL3, HSPA1B, BAAT, MSI1, FSAF1, MAGEB3, MTX1, NR4A1, ARL13A, MMP28, POMT1, C19orf84, DENND1A, SMG1, APC2, DOCK6, MUC5B, SLC22A3, DNAJC30, KIF21B, C12orf42, CISD3, ANKLE2, FBXO31, POU5F1B, NUTM2A, ZC3HAV1, SETD1B, NLRP5, PRPF40B, CYP4A11, INPPL1, ROBO1, TET3, PCDHA10, PRRT1, DMD, ITFG1, PRAG1, UNC5C, FBRS, LMBR1, PIK3CB, TBX2, MEX3C, AOC1, KIF13A, SPIRE2, RPS6KB1, SMG9, BACE1, EPG5, C19orf67, FCRL3, NPHS1, TMEM11, SVIL, ZWINT, CUL4B, COL6A3, KIAA1210, TTN, VSTM4, MMS22L, SPICE1, HTR4, BAZ2A, SPN, BICRAL, IRF2BP2, RMND1, LIMD1, EMD, SLC22A13, ATP1B1, CRH, CYP4A22, PPP1CB, SMIM43, MYRF, PUM2, DAOA, BPIFB3, QRICH2

Column: 41598_2017_5960_MOESM3_ESM.xlsx-Supplementary_Table_3-Unnamed_214
Caption: kinase substrates from PhosphoSitePlus6, we generated high, medium and low stringency consensus motifs for **3**  Supplementary Table 3
Genes (8): NEK6, HERC1, XRRA1, KRTAP3-3, NEDD1, KRTAP3-2, NEK9, NEK7
